Gene lists read by software from the paper's tables and supplementary files (Rummagene). Names were converted to human gene symbols, whatever the organism studied; row order is not kept.

Genes (8): F7 F5 F2 F3 F9 F8 F10 ATP5PF
Column: polymers-15-02023.nxml--Exp
Caption: for the dependent variables (denoted as Y) in the performed studies are presented in **Table 2**  Matrix of CLT-MVG responses (denoted as Y1–Y10)F1F2F3F4F5F6F7F8F9F10

Paper: PMC10181139
